Paper: PMC6354712
Source: Rummagene, which extracts columns of genes from supplementary tables. Genes are given as human symbols even where the study used another organism, and not in the table's order.

Column: mmc2.xlsx-Table_S3-Table_S3_Primers_used_for_the_gene_expression_analysis_using_RT-qPCR
Caption: Supplementary material 2
Genes (12): CCL19, CXCL12, CX3CL1, CXCL9, CXCL11, CXCL13, CXCL10, IL21, CCL20, CASC3, IL2, IL10

Column: mmc2.xlsx-Table_S5-Table_S5_FOXP1_induced_gene_expression_alterations_in_MCF7_and_MDA-MB-231; mmc2.xlsx-Table_S6-Table_S6_FOXP1_induced_gene_expression_alterations_in_MCF7_and_MDA-MB-231_associated_with_cellular_processes_and_immune_cell_functions
Caption: Supplementary material 2
Genes (51): IL16, HIF1A, ACKR1, TLR2, CXCL10, CLCF1, IL18, CSF2, IL1A, CCL3, CCL26, CCL17, CXCL14, CXCL5, CCL19, CCL20, CXCL9, IL1RAP, CCL4, CXCL8, CCR3, CXCR5, CXCL12, CXCL2, SLIT2, CCR4, APLNR, CXCL11, CXCL13, CCL25, CXCL3, IFNG, CXCR4, CX3CL1, CMTM1, HCAR1, JAK2, CXCL1, TNFSF10, MYD88, NFKB1, IL10, SOCS5, CCL2, CCL22, CCL5, IL12A, CKLF, XCR1, IL6, CCR10
